Paper: PMC11417446
Gene lists read by software from the paper's tables and supplementary files (Rummagene). Names were converted to human gene symbols, whatever the organism studied; row order is not kept.

Column: epih-46-e2024046.nxml-Table_1-Exposure
Genes (5): MMP1, MMP10, MMP12, MMP3, MMP7
